Source: Rummagene, which extracts columns of genes from supplementary tables. Genes are given as human symbols even where the study used another organism, and not in the table's order.

Genes (7): IL7, IL6, IL3, IL5, IL4, IL10, CSF2
Column: falgy-02-747591.nxml--Unnamed_0
Caption: loadings in F3 for IL-4 and IL-7, which were excluded from the initial PFA (**Table 2**)  Principal component factor loading with Varimax rotation and factor labeling according to the inflammatory response of the cytokine groupings in dental healthcare workersIL-5EotaxinGMCSFIL-3IL-4IL-7IL-8IL-6IL-1βIL-10TNF-αIL-12p70

Paper: PMC8974759
